Paper: PMC8119182
Source: Rummagene, which extracts columns of genes from supplementary tables. Genes are given as human symbols even where the study used another organism, and not in the table's order.

Column: jciinsight-6-137593-s075.xlsx-Cluster3_Network_Nodes-Unnamed_2
Caption: Supplemental Table 2
Genes (133): ACAA2 ACAT1 ACSF2 ACSL1 ACSL6 ACSS1 ACSS3 ACY1 AFG3L2 AHCY AK1 AK2 AK5 ALDH5A1 ALDH7A1 ALDOA ANKRD2 ANXA3 APEH ATP5PB AUH BCS1L CALU CCT5 CCT6A CCT6B CCT7 CD163 CKM CKMT2 CLIC6 COQ10A CRAT CRP CS CSDC2 CTSB CTSD CYB5A DDT DSC2 DSTN ECHS1 EEF1A2 EEF2 EFTUD2 EIF4A2 EIF5 F9 FABP5 FAHD1 FKBP4 GALK1 GCDH GCSH GLRX5 GOT1 GPD1L GPT2 HIBADH HINT1 HSP90AA1 HSPA1A HSPA6 IARS2 IDE IDH2 IMPDH2 ISOC1 L2HGDH LACTB LDHB LGALS1 LIMCH1 LYPLA1 MDH1 METAP2 MOCS2 MPI MRC1 MRPL28 NAMPT NAXE NIT2 NQO2 OLA1 PALLD PCCA PCCB PDK4 PFKM PGAM2 PGP PKM PLIN4 PPP1R13L PRDX5 PRDX6 PRKAB2 PSMB1 PSMB6 PSMB7 PTER PYGM QDPR RBPMS2 RCN1 RDX S100A1 SAA1 SAMHD1 SCAMP3 SCP2 SIAE SRI STAT3 STK38 SUCLG1 TCP1 TGM2 TMEM70 TNS1 TPPP TPT1 UBE2L3 UBE2V1 UGDH USP11 USP4 VBP1 WARS1 XIRP1 YARS2

Column: jciinsight-6-137593-s075.xlsx-Cluster_3_Upstream_Regulators-Upstream_Regulator
Caption: Supplemental Table 2
Genes (62): AHR ARID5A CBX1 CBX3 CBX5 CEBPB CEBPZ EID1 ESRRA FIGLA FOXO1 FOXO3 FOXO4 GATA6 HDAC5 HIF1A HLF HMGB1 HNF4A HSF1 KDM5B KLF15 MEF2B MSC MYC MYF5 MYOD1 NFE2L1 NFE2L2 NKX3-1 NR1I2 NR3C2 NR4A1 ONECUT1 PFDN5 POU2AF1 PPARA PPARG PPARGC1A PPARGC1B PSIP1 RXRA RXRG SIX4 SMARCB1 SOX15 SREBF1 SREBF2 SRF TADA3 TCF21 TFAM TFEB TP53 TP73 TRIM27 VEZF1 ZBTB20 ZBTB46 ZNF143 ZNF224 ZNF76

Column: jciinsight-6-137593-s075.xlsx-Guinea_Pig_Down_Early-Gene
Caption: Supplemental Table 2
Genes (24): ACSS3 ADCY9 ALDH2 ALDH4A1 ANXA6 ATXN10 BSG DYNLL2 FLOT1 GSTT1 HARS1 HMGCL L1CAM LAMB1 LAMC1 LANCL1 MAPT NIPSNAP2 NLN PERP SMIM1 SSPN TARS2 TMEM205

Column: jciinsight-6-137593-s075.xlsx-Guinea_Pig_Down_Progressively-Column12
Caption: Supplemental Table 2
Genes (145): ACACB ACAD10 ACAD8 ACADSB ACO2 ACOT13 ADHFE1 ADSS1 AKR1A1 ALDH1A1 ALDH1L1 ALDH6A1 ALDH9A1 ANGEL2 ANXA11 ART3 ASRGL1 ATG9A ATP1A1 ATP2A2 ATP5MG CA14 CACNA1C CACNA2D1 CAND2 CAPN1 CHID1 CKMT2 CLGN CMBL COMMD9 COQ4 COQ5 COQ7 COQ9 CPT1B CPT1C CRYZ CS CUL3 CUL5 DDT DDX6 DHTKD1 DIRAS2 DTD1 DTNA ECHDC1 ECHDC3 ECI1 ENO2 ENTPD2 ERMP1 ETFA FAHD2A FH FIS1 FMR1 FN3KRP GALM GCDH GLUD1 GNAS GPC1 GPD1 GSR GSTZ1 GUCY1B1 H2AZ1 HAX1 HDHD3 HHATL HIBADH HNRNPR HYI IMMT IMPA1 KCNJ2 LACTB LARS2 LDHB LRRC10 LRRC20 MAPK9 MCU MFF MIPEP MLIP MMUT MTARC2 MTCH2 MTM1 MYBPC3 MYLK3 MYOM2 NDRG2 NDRG4 NIT2 NLRX1 NNT NUDT11 NUDT4 NUDT6 OGT OXSR1 PAICS PCBD1 PDE1C PDP1 PHB2 PLEKHA6 POPDC2 PPM1A PPP1R1A PRKACA PRKAR1A PRKAR2A PTGR3 RCC1 RYR2 S100B SAMM50 SBK2 SCRN3 SDHB SDHC SDHD SGCB SH3RF2 SIRT5 SLC20A2 SLC25A12 SLC25A4 SLC25A42 SLC2A4 SMTN SOD2 SPP1 STT3B TH THNSL2 TLN2 TMEM126B TRDN UQCC1

Column: jciinsight-6-137593-s075.xlsx-Guinea_Pig_Down_Late-Column12
Caption: Supplemental Table 2
Genes (108): ABHD11 ACADS ACADVL ACSF3 ACSL1 ACTBL2 AGPAT5 AKR1B1 APOBEC2 ATP5F1A ATP5F1E ATP5ME ATP5PB ATP5PO ATPAF1 BLVRB CAMK2D CAMK2G CAPZA1 CAPZA2 CAPZB CKM COL1A1 COQ10A COQ6 COX7A1 COXFA4 CRAT CRYL1 CUL1 DCN DCXR DDX1 DHRS11 DMPK DNAJA3 ECSIT EHD1 EHHADH EIF2A ENDOG FAM234A FHL2 FN3K FXYD1 GASK1B GMPS GPD2 GPT GSTP1 HADHA HDHD5 HNRNPL HSCB IDH3B ISOC2 LPCAT3 LRRC39 MAOA MAPK14 MAPKAPK2 MB MDP1 ME2 MPC1 MYH6 MYL10 NAMPT NAV1 NEK7 NIBAN1 NIF3L1 NT5C3A OAT OLA1 OMA1 PANK4 PAQR9 PARP1 PDE3A PDLIM5 PDXP PKP2 PLN PRDX3 PRDX5 PRKAB2 PTDSS1 PYCR3 PYGM RAB3A RABGGTA RBP4 RRAD SGCA SLC25A10 SMS SND1 SRA1 STXBP3 SUCLA2 SUOX TECRL TEFM TF TPPP UQCRQ VAT1L
